Source: Rummagene, which extracts columns of genes from supplementary tables. Genes are given as human symbols even where the study used another organism, and not in the table's order.

Genes (8): DEF8, TCF25, CTSC, GRM5, MC1R, TUBB3, DBNDD1, TYR
Column: mmc1.xlsx-dorsal_plumage_coloration-Unnamed_7

Paper: PMC12756010
